Paper: PMC6423759
Source: Rummagene, which extracts columns of genes from supplementary tables. Genes are given as human symbols even where the study used another organism, and not in the table's order.

Column: 40359_2019_Article_291.nxml--Item
Caption: After evaluating the discrimination and difficulty parameters of the individual items (see Table **2**)  Item difficulty and discrimination for the knowledge indexNo.K1K2K3K4K5K6K7
Genes (5): KRT1, KRT3, KRT4, KRT5, KRT7
